Paper: PMC5228473
Gene lists read by software from the paper's tables and supplementary files (Rummagene). Names were converted to human gene symbols, whatever the organism studied; row order is not kept.

Column: etm-12-06-3963.nxml--Gene
Caption: kit, version 3.0 (Takara Biotechnology, Co., Ltd., Dalian, China). Primer sequences are listed in **Table I**  Primer sequences used for reverse transcription-polymerase chain reactionOCT4VIMPAX2FN1CD44PPARGLPLAFPALBSOX9COL-2GAPDH
Genes (11): VIM, POU5F1, ALB, FN1, LPL, SOX9, PAX2, GAPDH, PPARG, CD44, AFP
